Gene lists read by software from the paper's tables and supplementary files (Rummagene). Names were converted to human gene symbols, whatever the organism studied; row order is not kept.

Genes (7): CD82 GCH1 HMOX1 IL1B NUPR1 PDK4 PTGS2
Column: 13568_2025_Article_1839.nxml-Table_1-Ferr-sDEGs

Genes (249): ABCC1 ABCC5 ABHD12 ACO1 ACSF2 ACSL1 ACSL3 ACSL4 ACVR1B ADAM23 AGPS AIFM2 AKR1C1 AKR1C2 AKR1C3 ALOX12 ALOX12B ALOX15 ALOX15B ALOX5 ALOXE3 ANO6 AR ARF6 ATF2 ATF3 ATF4 ATG5 ATG7 ATM ATP5MC3 BAP1 BCAT2 BECN1 BEX1 BMAL1 BRD4 BRD7 CA9 CAMKK2 CARS1 CAV1 CBS CCDC6 CD44 CD82 CDC25A CDH1 CDKN1A CDKN2A CDO1 CGAS CHAC1 CHMP5 CHMP6 CIRBP CISD1 CISD2 CISD3 CLTRN COPZ1 CP CPEB1 CS CYB5R1 CYGB DDR2 DECR1 DHODH DLD DNAJB6 DPP4 ECH1 EGFR EGLN2 ELAVL1 ELOVL5 EMC2 ETV4 EZH2 FABP4 FADS1 FADS2 FAR1 FBXW7 FH FTH1 FTL FTMT FXN FZD7 G6PD GALNT14 GCH1 GCLC GDF15 GJA1 GLRX5 GOT1 GPX4 GSK3B GSTM1 GSTZ1 HCAR1 HDDC3 HELLS HIF1A HMGB1 HMOX1 HSF1 HSPA5 HSPB1 IDH1 IDH2 IFNG IL1B IL6 IREB2 ISCU KDM3B KDM4A KDM5A KDM5C KDM6B KEAP1 KIF20A KLF2 KLHDC3 LAMP2 LCN2 LIFR LONP1 MAPK1 MAPK3 MAPK8 MDM2 MDM4 MEF2C METTL14 MGST1 MIB1 MICU1 MIOX MPC1 MT1G MTDH MTF1 MUC1 MYB MYCN NCOA4 NEDD4 NEDD4L NF2 NFE2L2 NFS1 NOX4 NQO1 NUPR1 OTUB1 PANX1 PANX2 PAQR3 PARK7 PDK4 PDSS2 PEBP1 PEDS1 PEX10 PEX12 PEX2 PEX3 PGD PHKG2 PIEZO1 PIR PLA2G6 PML POR PPARA PRDX6 PRKAA1 PRKAA2 PRKCA PROM2 PTGS2 PTPN18 PTPN6 QSOX1 RARRES2 RB1 RBMS1 RNF113A RPL8 RRM2 SAT1 SCD SESN2 SIAH2 SIRT1 SIRT3 SIRT6 SLC11A2 SLC16A1 SLC1A5 SLC25A28 SLC39A7 SLC40A1 SLC7A11 SMG9 SMPD1 SNCA SOCS1 SOX2 SQSTM1 SRC SREBF1 SREBF2 SRSF9 STAT3 STING1 STK11 SUV39H1 TAFAZZIN TF TFAM TFAP2A TFRC TGFBR1 TLR4 TMBIM4 TNFAIP3 TP53 TP63 TRIB2 TRIM26 TRIM46 TSC1 TYRO3 USP11 USP35 VCP VDAC2 WWTR1 YAP1 YTHDC2 YY1AP1 ZEB1 ZFP36
Column: 13568_2025_1839_MOESM1_ESM.xlsx-Sheet1-FerrDb

Genes (1723): A2M A4GALT ABCA6 ABCC3 ABCG2 ABHD12 ABHD17C ABHD2 ABHD6 ABTB2 ABTB3 ACAN ACE ACHE ACOD1 ACOT11 ACOT7 ACOX2 ACP3 ACP5 ACRBP ACSM5 ACSS2 ADA2 ADAM12 ADAM15 ADAM19 ADAM28 ADAMTSL2 ADAMTSL4 ADAP2 ADGRG1 ADGRG3 ADORA2A ADORA2B ADORA3 ADRA2B ADRB2 AFAP1L1 AFF2 AHNAK2 AHRR AICDA AIF1 AIFM3 AK4 AK5 ALCAM ALDH18A1 ALDH1A1 ALDH1A2 ALDH1L2 ALDH2 ALDH3A2 ALDH3B1 ALDH7A1 ALOX15B ALOX5 ALPK2 ALPK3 ALYREF AMDHD1 AMY2A ANKRD1 ANKRD13B ANKRD22 ANKRD33B ANKRD50 ANKRD55 ANKRD63 ANLN ANO5 ANP32E ANXA1 ANXA2 ANXA4 AOAH AOC1 APLP2 APOBEC3H APOC1 APOC2 APOE AREG ARHGAP10 ARHGAP11A ARHGAP11A-SCG5 ARHGAP11B ARHGAP18 ARHGAP22 ARHGAP24 ARHGAP44 ARHGAP6 ARHGEF10L ARHGEF28 ARHGEF35 ARHGEF40 ARHGEF5 ARID5A ARMC2 ARMCX1 ARNT2 ARPIN ARRB1 ARVCF ASAH1 ASAH2 ASAP2 ASB13 ASB2 ASF1B ASGR1 ASGR2 ASPHD1 ASPM ASRGL1 ATAD2 ATP1B1 ATP1B2 ATP6AP2 ATP6V0A1 ATP6V0D2 AURKA AURKB AVPI1 AXL B4GALNT1 B4GALNT3 BAALC BACC1 BACE1 BACE2 BAG2 BAIAP2 BATF BATF3 BAZ2B BCAT1 BCL2L14 BCL3 BHLHE40 BICDL1 BIRC3 BIRC5 BLM BLVRB BMAL2 BMP2 BNC2 BOP1 BRCA1 BRCA2 BRIP1 BRSK1 BST1 BTBD3 BTG3 BTK BUB1 BUB1B BUB1B-PAK6 BYSL C10orf105 C11orf21 C12orf42 C12orf75 C14orf132 C16orf46 C18orf54 C1QA C1QB C1QC C1QTNF1 C1orf162 C1orf54 C2 C20orf204 C2CD4A C2CD4D C3 C4orf46 C5 C5AR1 C5AR2 C8orf88 C9orf40 CA12 CABP4 CALD1 CALHM2 CALY CAMK1 CAMKK1 CAMSAP3 CAPG CAPN5 CARD9 CASP5 CASZ1 CAT CBFA2T3 CBLN3 CCDC112 CCDC149 CCDC150 CCDC152 CCDC170 CCDC34 CCDC74A CCDC88A CCDC9B CCL1 CCL13 CCL19 CCL2 CCL20 CCL24 CCL3 CCL3L3 CCL4 CCL4L2 CCL7 CCL8 CCNA2 CCNB1 CCNB2 CCND2 CCNE1 CCNE2 CCNF CCNYL1 CCR2 CCR7 CD101 CD109 CD14 CD160 CD163 CD163L1 CD180 CD1C CD1D CD2 CD274 CD276 CD300C CD300LB CD300LF CD302 CD33 CD34 CD36 CD38 CD52 CD68 CD7 CD70 CD74 CD80 CD82 CD84 CD9 CDC20 CDC25A CDC25C CDC42EP2 CDC45 CDC6 CDCA2 CDCA3 CDCA4 CDCA5 CDCA7 CDCA8 CDCP1 CDH1 CDH23 CDH3 CDK1 CDK2 CDK6 CDKN1A CDKN2A CDKN2C CDKN3 CDT1 CDYL2 CEBPA CELA1 CEMIP CEND1 CENPA CENPE CENPF CENPH CENPI CENPM CENPN CENPS CENPS-CORT CENPU CENPW CEP112 CEP170B CEP295NL CEP55 CFAP20DC CFD CFP CHAC1 CHAC2 CHAF1A CHAF1B CHEK1 CHIT1 CHN2 CHPF CHRFAM7A CHRNA5 CHRNA6 CHRNA7 CHST13 CHST3 CIB2 CIMAP2 CIMIP2B CIP2A CIT CKAP2L CKB CKS1B CKS2 CLCN4 CLDN23 CLEC10A CLEC11A CLEC12A CLEC12B CLEC1B CLEC3B CLEC4A CLEC6A CLEC7A CLIC5 CLIC6 CLMB CLMN CLSPN CLU CMKLR1 CNRIP1 COL13A1 COL22A1 COL23A1 COL27A1 COL6A3 COL8A2 COL9A2 COLEC12 COMMD9 CORO1C COXFA4L3 CPED1 CPNE2 CPQ CPVL CPXM1 CR1 CR1L CRACDL CREB3L3 CREG1 CREM CRLF2 CRTAP CRYL1 CRYZL2P-SEC16B CSF1 CSF1R CSF2 CSF3R CSPG4 CST3 CSTA CSTB CSTF2 CTAGE15 CTDSPL CTH CTNND1 CTPS1 CTSB CTSC CTSD CTSK CTSS CTSZ CTTNBP2NL CUEDC1 CUX2 CX3CR1 CXCL1 CXCL13 CXCL2 CXCL3 CXCL5 CXCL8 CXCR1 CXCR2 CXCR6 CXXC5 CYBRD1 CYFIP1 CYP27A1 CYP27B1 CYP7B1 CYTIP CYTL1 DAB2 DAGLA DAPK1 DBH DBNDD1 DCANP1 DCBLD2 DCLK2 DCTPP1 DDAH2 DDIAS DDIT4 DDO DEFA1 DEFA1B DEFA3 DENND2B DENND4C DEPDC1 DEPDC1B DHCR7 DHDH DHFR DHRS9 DIAPH3 DIRAS1 DLGAP5 DLL4 DMC1 DMD DMXL2 DNA2 DNAAF11 DNAJB13 DNAJC6 DNAJC9 DOC2B DOCK1 DOCK3 DOK3 DOP1B DPEP2 DPEP3 DPF3 DPP4 DPYSL2 DRAXIN DRC12 DRC2 DRC9 DRP2 DSC1 DSC2 DSCC1 DSP DTL DTNA DTX4 DTYMK DUSP3 DUSP4 DUSP5 DUT DYNC2I2 DYRK3 DYSF DZIP1L E2F1 E2F2 E2F7 E2F8 EBF4 EBI3 EBP ECSCR ECT2 EDN1 EEF1A2 EEPD1 ELL2 ELOVL4 ELOVL6 ELOVL7 EMILIN2 ENG ENO4 ENPP1 ENPP2 EPB41L1 EPDR1 EPHB2 EPHX1 EPOP EPS8 ERCC6L EREG ESCO2 ESPL1 ETNK2 ETV3L ETV7 EXO1 EZH2 F13A1 F5 FAAH2 FABP3 FABP4 FABP5 FADS1 FAIM2 FAM107B FAM111B FAM114A1 FAM124A FAM13A FAM151A FAM167A FAM178B FAM184A FAM20C FAM8A1 FANCD2 FANCD2OS FANCG FANCI FAS FASLG FASN FAT2 FBN2 FBP1 FBXO43 FBXO5 FCAR FCER1A FCGR2B FCGR2C FCGR3A FCGR3B FCGRT FCHO2 FCMR FCN1 FCRL2 FEN1 FEZ1 FEZ2 FFAR2 FFAR4 FGD2 FGD4 FGD5 FGD6 FGFBP2 FGL2 FHL1 FHL3 FKBP9 FLRT2 FLT3 FLVCR2 FN1 FNDC10 FOLR2 FOS FOXM1 FOXP4 FPR2 FPR3 FRMD4A FRMD5 FRRS1 FSCN1 FSD1 FSIP2 FTCDNL1 FTL FUCA1 FUOM FURIN FUT7 FXYD6 FZD2 FZD5 G0S2 GAA GAB1 GADD45A GADD45G GAL3ST4 GALNT12 GAPT GAS2L3 GAS6 GAS7 GASK1B GATM GBP1 GBP4 GBP5 GBP6 GCA GCAT GCH1 GCLC GCNT2 GCSAML GDF15 GFI1 GFOD1 GFRA2 GGH GGTA1 GINS1 GINS2 GINS3 GINS4 GIPC3 GLDC GLIPR1 GMNN GMPR GNAQ GNB3 GNB4 GNG4 GPA33 GPC4 GPD1 GPM6A GPNMB GPR132 GPR141 GPR157 GPR162 GPR171 GPR34 GPR82 GPR84 GPRC5B GPRIN1 GPX1 GPX3 GRAMD1A GRAMD1B GREM2 GRIN1 GRK3 GRN GRTP1 GSTT2B GTF2IRD1 GTSE1 GTSF1 GUCY1B1 GUCY2C GUSB GZMA GZMB GZMK H1-2 H2AX H2AZ1 H2BC11 H2BC4 H4C3 HAAO HAL HAMP HAPLN3 HAPLN4 HASPIN HCAR2 HCAR3 HCST HECW2 HELLS HEMGN HES4 HESX1 HEXB HFE HGF HHAT HHEX HIF1A HIPK4 HJURP HKDC1 HLA-DMA HLA-DMB HLA-DPA1 HLA-DPB1 HLA-DQA2 HLA-DRA HLA-DRB1 HLF HMG20B HMGB2 HMGB3 HMMR HMOX1 HMSD HNMT HOMER2 HOMER3 HPD HPDL HPGD HRH2 HROB HS3ST1 HS3ST2 HS3ST3A1 HS3ST3B1 HS6ST2 HSD11B1 HSD17B11 HSD17B4 HSD3B7 HSPA2 HSPA4L HSPB1 HSPG2 HTR7 HTRA1 HVCN1 ICAM1 ICAM4 ICOS ID3 IDH1 IDO1 IDO2 IER3 IER5L IFI27 IFI30 IFI6 IFIT1 IFITM10 IFITM3 IFNG IFNGR1 IFT56 IFTAP IGFN1 IGL IGSF6 IL12RB2 IL15RA IL17A IL17F IL18 IL18R1 IL1A IL1B IL1R1 IL1R2 IL21 IL22 IL23A IL23R IL26 IL27 IL2RA IL2RB IL31RA IL32 IL3RA IL6 ILDR1 ILDR2 IMPA2 INAVA INCENP INHBA INSIG2 INSL3 INTU IQGAP3 IQSEC2 IRAK2 IRF1 IRF4 ISM1 ITGA1 ITGA11 ITGA2 ITGA7 ITGAD ITGB2 ITGB3 ITGB5 ITGB8 ITIH1 ITM2B ITPRIPL1 ITSN1 JAKMIP1 JAKMIP2 JAML JDP2 JUP KALRN KAZN KCNE3 KCNE5 KCNH4 KCNJ1 KCNJ10 KCNJ5 KCNK5 KCNMA1 KCNN1 KCNN3 KCNQ1 KCNQ3 KCNQ4 KCTD12 KHDC1 KIAA0513 KIAA0930 KIAA1217 KIAA1549 KIAA1671 KIF11 KIF14 KIF15 KIF18A KIF18B KIF19 KIF20A KIF20B KIF21A KIF23 KIF26B KIF2C KIF4A KIF7 KIFC1 KITLG KLC2 KLF4 KLHDC7B KLHDC8B KLHL14 KLHL23 KLRC1 KLRF1 KLRG1 KMO KNL1 KPNA2 KREMEN1 KRT7 KRT72 KRT73 KRT86 L1CAM LACC1 LAD1 LAG3 LAIR1 LAMA2 LAMA3 LAMB2 LAMB3 LAMP1 LAMP3 LAPTM4A LDHD LDLRAD3 LGALS2 LGALS3 LGALS9 LGALS9B LGMN LGR4 LGR6 LHFPL2 LIF LILRA4 LILRB2 LILRB5 LIMK2 LIN7A LIPA LIPC LIPM LMCD1 LMNB1 LMNB2 LMO2 LMTK1 LOC102724250 LOC107986860 LOC112267968 LPAR6 LPCAT2 LPL LRMDA LRP1 LRP3 LRP5 LRP8 LRRC25 LRRC32 LRRC61 LST1 LTA LTA4H LTBR LTF LY86 LY96 LYL1 LYNX1 LYZ LZTS1 M1AP MACC1 MACROD2 MAD2L1 MAFB MAML3 MAMLD1 MAN2B1 MAP1A MAP1LC3A MAP2K6 MAP3K8 MAP4K3 MAPK11 MARCHF1 MARCHF2 MARCHF3 MARCO MARVELD1 MATCAP2 MATK MCM10 MCM2 MCM3 MCM4 MCM5 MCM6 MCM7 MCOLN1 MCOLN2 MCOLN3 ME1 ME3 MEIKIN MELK MERTK MET MEX3B MFSD1 MFSD12 MGAT1 MGAT5B MGST2 MICAL2 MILR1 MIS18A MITF MKI67 MLC1 MLXIPL MMP1 MMP12 MMP14 MMP17 MMP19 MMP2 MN1 MND1 MNDA MOB3B MPEG1 MPP1 MPZL2 MRAS MRC1 MROH7 MS4A4A MS4A6A MSANTD3-TMEFF1 MSC MSR1 MST1R MT1E MT1F MT1G MT1H MT1M MT1X MT2A MTARC1 MTCL1 MTFR2 MTHFD1L MTMR11 MX2 MXD1 MYB MYBL2 MYCL MYL9 MYO1B MYO1G MYO7A MYOM2 MYORG NAAA NABP2 NAGA NAGK NAGLU NAIP NAMPT NAPSA NASP NBL1 NBN NBPF1 NCAM1 NCAPG NCAPG2 NCDN NCEH1 NCF1 NCKAP5L NDC80 NDFIP2 NECAB1 NEDD4 NEFL NEIL3 NEK2 NEK6 NEMP1 NETO1 NEURL1 NEURL3 NFAM1 NFE2 NFKB2 NFKBIA NFKBIZ NFXL1 NHSL1 NHSL2 NIBAN3 NID1 NIPAL4 NKX3-1 NLN NLRC4 NLRP12 NME1 NME8 NOS1 NOTCH3 NOTCH4 NOXO1 NPC2 NPFFR1 NPL NPM3 NRG1 NRGN NRROS NRSN2 NSUN7 NT5E NTN1 NTRK2 NUDT12 NUF2 NUPR1 NUSAP1 OAS1 OCRL OCSTAMP ODAPH OIP5 OLFM1 OLFML2B OLR1 OPHN1 OPN3 OPRL1 ORC1 ORC6 OSBP2 OSBPL1A OSBPL5 OSCAR OSGIN1 OSM OTOA OTUD7B OTULINL OXCT1 OXER1 P2RX1 P2RX5 P2RY1 P2RY13 P2RY6 PACSIN3 PADI2 PAICS PALM2AKAP2 PANX2 PAQR5 PARM1 PARPBP PARVG PBK PBX4 PC PCBP3 PCDHGB7 PCDHGC3 PCLAF PCNA PDCD1 PDE4B PDE4D PDGFC PDGFD PDK4 PDPN PDZD4 PECAM1 PEPD PERM1 PERP PFKFB2 PFKFB3 PGAP1 PGM5 PHETA1 PHKA1 PHLDA2 PHLDA3 PHOSPHO1 PHOSPHO2-KLHL23 PI4K2A PID1 PIF1 PIM1 PIM2 PIMREG PIPOX PIWIL4 PKMYT1 PLA2G15 PLA2G4A PLA2G7 PLAC9 PLAT PLAUR PLB1 PLBD1 PLCB2 PLD3 PLD4 PLEKHG2 PLEKHN1 PLIN2 PLK1 PLK4 PLOD1 PLPP3 PLPP7 PLS3 PLTP PLXDC1 PLXDC2 PLXNB3 PLXND1 PMAIP1 PMCH PMEPA1 PMFBP1 PMP22 PNOC PNPLA1 POC1A POGLUT2 POLA1 POLE2 POLQ POLR3G PPA1 PPARG PPFIBP1 PPIF PPM1J PPM1L PPP1R14A PPP1R16B PPT1 PRAM1 PRC1 PRCP PRDM1 PRDM8 PRDX2 PRKAG3 PRMT1 PROB1 PROCR PRR11 PRSS23 PRSS36 PRUNE2 PSAP PSAT1 PSRC1 PTGDR PTGDS PTGES PTGFRN PTGS1 PTGS2 PTPRO PTTG1 PTX3 PYCARD PYCR1 PYGL RAB27A RAB31 RAB32 RAB33A RAB37 RAB3IL1 RAB40B RAB42 RAB7B RAC3 RACGAP1 RAD51 RAD51AP1 RAD54B RAD54L RANBP1 RAP1GAP2 RAP2B RAPGEF3 RAPGEF5 RAPH1 RARRES1 RASA4 RASA4B RASAL1 RASD1 RASGEF1A RASGRP3 RASL11B RASSF4 RBKS RBMS2 RBP1 RCAN2 RCBTB2 RCC1 RCN3 RECQL4 RELB RENBP REPS2 RET REXO5 RFC3 RFC4 RFX8 RGCC RGL1 RGL3 RGS1 RGS12 RGS16 RGS18 RGS2 RHEBL1 RHEX RHOBTB1 RIMKLA RIMS3 RIN1 RIN2 RIPK2 RIPOR3 RMI2 RNASE1 RNASE6 RNASET2 RND1 RNF130 RNF135 RNF152 RNF19B RNF207 RNF208 RNF213 RNF217 ROGDI ROM1 RORC RPL22L1 RPL39L RPS6KA2 RRAD RRM1 RRM2 RTL5 RTN4R RUMY1 RUMY2 RUMY3 RUMY4 RUNX2 RUVBL2 RXRA S100A12 S100Z S1PR2 S1PR3 SACK1D SALL4 SAMD10 SAMD4A SAMHD1 SAPCD2 SBNO2 SCAMP5 SCARB2 SCARF1 SCCPDH SCIMP SCIN SCML2 SCN1B SCPEP1 SCUBE2 SDC3 SDC4 SDCBP SDS SELENON SELENOP SEMA3C SEMA3G SERPINB2 SERPIND1 SERPINF1 SERPINF2 SESN2 SEZ6L2 SFXN1 SGCB SGK1 SGMS2 SGO1 SGO2 SGPP2 SGSM1 SH2B3 SH2D2A SH3BGRL SH3BGRL3 SH3BP4 SH3RF3 SHANK3 SHB SHC4 SHCBP1 SHOX2 SHTN1 SIDT2 SIGLEC1 SIGLEC7 SIGLEC9 SIL1 SIRPA SIRPB1 SIRPB2 SKA1 SKA3 SKAP2 SLAIN1 SLAMF1 SLAMF7 SLC14A1 SLC16A5 SLC17A5 SLC17A9 SLC1A2 SLC1A7 SLC22A5 SLC23A2 SLC24A4 SLC25A10 SLC26A11 SLC27A1 SLC27A2 SLC29A3 SLC2A1 SLC2A8 SLC2A9 SLC31A1 SLC35F2 SLC36A1 SLC37A2 SLC38A5 SLC38A6 SLC38A7 SLC39A14 SLC39A8 SLC44A1 SLC45A3 SLC46A2 SLC47A1 SLC48A1 SLC49A3 SLC4A10 SLC6A9 SLC7A5 SLC7A8 SLC8A1 SLC9B2 SLCO2B1 SLCO4A1 SLCO4C1 SMAD1 SMAD6 SMC2 SMC4 SMIM14 SNAI3 SNCA SNX10 SNX2 SNX24 SNX30 SOCS1 SOCS3 SOCS6 SOD2 SORBS3 SORT1 SOWAHC SOWAHD SPAG1 SPAG4 SPAG5 SPARC SPATA24 SPC24 SPC25 SPDL1 SPI1 SPINK1 SPIRE1 SPMIP1 SPOCD1 SPON2 SPRED1 SPRY2 SRD5A3 SRSF12 SSC4D SSTR2 ST14 ST3GAL6 STAB1 STAC STAC2 STAC3 STAP2 STARD13 STIL STK32C STMN1 STON2 STRIP2 STUM STX1A STYK1 SULF2 SULT1A1 SUMF1 SUV39H1 SYK SYNGR1 SYNGR3 SYNPO SYNPO2 SYT15B SYTL3 TAF4B TASL TBC1D8 TBXAS1 TCAF2 TCF19 TCHH TCN2 TCTN1 TDRD3 TDRD6 TEAD3 TEDC2 TEKTIP1 TENT5A TENT5C TESC TEX2 TFDP1 TFEC TFPI2 TGFBI THEM5 THRB TIAM2 TICRR TIFA TIFAB TIMP2 TIMP3 TIPE2 TIPIN TK1 TKTL1 TLCD2 TLDC2 TLR4 TLR5 TLR7 TM4SF1 TM4SF19 TM6SF1 TMCC2 TMEFF1 TMEM106C TMEM117 TMEM121B TMEM132A TMEM144 TMEM150C TMEM170B TMEM176A TMEM176B TMEM178A TMEM178B TMEM198 TMEM200A TMEM236 TMEM266 TMEM37 TMEM51 TMEM52B TMEM53 TMEM86A TMEM91 TMEM97 TMIGD3 TMPRSS3 TMPRSS6 TMT1A TNF TNFAIP2 TNFAIP3 TNFAIP6 TNFRSF18 TNFRSF21 TNFRSF4 TNFRSF8 TNFRSF9 TNFSF12-TNFSF13 TNFSF13 TNFSF15 TNIP1 TNIP3 TNNI2 TNS4 TONSL TOP2A TOX2 TP53I3 TP73 TPCN1 TPM2 TPP1 TPRG1 TPX2 TRAF1 TRAF4 TRAIP TREM1 TREM2 TREML1 TRIM34 TRIM36 TRIM6-TRIM34 TRIM69 TRIP10 TRIP13 TRIQK TROAP TSPAN32 TSPAN4 TSPAN5 TTC16 TTK TTLL10 TTYH2 TTYH3 TWIST1 TXN TXNRD3 TYMS TYRO3 TYROBP UACA UBALD2 UBD UBE2C UBE2S UBE2T UBTD1 UBXN11 UCHL1 UHRF1 UNC13A UNC13B UNC45B UNC5B UNC93B1 UNG UPB1 USP2 VAMP3 VASH1 VAT1 VCAN VDR VIPR1 VPREB3 VSIG10 VSIG4 VSIR VWF WBP2NL WDFY3 WDHD1 WDR62 WDR76 WEE1 WLS WNK2 WNK3 WNT5A WNT5B WNT7A WNT8B XCL1 XIRP1 XRCC2 YPEL4 ZBED2 ZBED3 ZBTB32 ZBTB47 ZC3H12A ZC3H12D ZEB2 ZFHX3 ZMYND10 ZNF112 ZNF185 ZNF219 ZNF282 ZNF366 ZNF367 ZNF385A ZNF462 ZNF467 ZNF491 ZNF503 ZNF683 ZNF703 ZNF704 ZNF726 ZNF860 ZNRF1 ZSWIM4 ZWINT
Column: 13568_2025_1839_MOESM2_ESM.xlsx-Sheet1-Symbol

Genes (471): ABCA6 ABCC3 ABTB2 ACOD1 ACP5 ACSM5 ADAM19 ADGRG1 ADORA2A ADORA2B ADORA3 ADRA2B ADRB2 AHRR AMY2A ANKRD1 ANKRD33B ANKRD63 ANO5 AREG ARHGAP11B ARHGAP18 ARHGAP24 ARHGEF10L ARHGEF40 ASB13 ASGR2 ATP1B1 ATP6V0D2 AURKA AXL BATF BATF3 BCL3 BHLHE40 BIRC3 BMP2 BRCA2 BST1 BTG3 C10orf105 C16orf46 C1orf162 C5AR1 C5AR2 CAMK1 CAMSAP3 CAPN5 CASZ1 CAT CBFA2T3 CBLN3 CCDC149 CCDC150 CCDC170 CCDC88A CCL13 CCL2 CCL20 CCL3 CCL3L3 CCL4 CCL4L2 CCL7 CCL8 CCR2 CCR7 CD101 CD180 CD1D CD274 CD300C CD300LF CD33 CD38 CD7 CD70 CD80 CD82 CDC42EP2 CDKN2C CEBPA CEMIP CENPE CEP295NL CFD CHN2 CKB CLCN4 CLDN23 CLEC3B CLEC4A CLEC7A CMKLR1 CNRIP1 COL22A1 COL27A1 COL6A3 COLEC12 COMMD9 CPNE2 CR1 CR1L CRLF2 CRYL1 CRYZL2P-SEC16B CSF1 CTSK CUX2 CX3CR1 CXCL1 CXCL2 CXCL3 CXCL5 CXCL8 CXCR2 CYBRD1 CYP27A1 CYP27B1 DAGLA DCANP1 DCLK2 DENND2B DIRAS1 DLL4 DMXL2 DNAJB13 DOCK3 DOK3 DPF3 DRC2 DRP2 DSC2 DTX4 DUSP3 DUSP5 DYSF EBI3 EBP EDN1 EEF1A2 ELOVL7 ENPP2 EPB41L1 EPDR1 EPHB2 EPOP EPS8 EREG ESPL1 ETV3L ETV7 FAS FAT2 FBP1 FCAR FCGR2B FCGR2C FCMR FFAR2 FFAR4 FGD2 FGD4 FGD5 FGL2 FHL1 FLT3 FUCA1 FUT7 FXYD6 FZD2 GADD45A GADD45G GAL3ST4 GALNT12 GAPT GBP1 GBP4 GBP5 GCH1 GDF15 GFRA2 GMPR GPR132 GPR157 GPR34 GPR82 GPX1 GRAMD1A GTSF1 HAMP HAPLN3 HAPLN4 HCST HESX1 HHEX HMOX1 HRH2 HSD17B11 HSPB1 HVCN1 ICAM1 ID3 IDO1 IER3 IFI27 IFI6 IFIT1 IFITM3 IGFN1 IL15RA IL18 IL18R1 IL1B IL1R2 IL23A IL32 ILDR2 IMPA2 INHBA INSIG2 IRAK2 IRF1 ITGA1 ITGB3 ITGB8 KAZN KCNH4 KCNK5 KCNQ1 KCNQ3 KCTD12 KIAA1671 KIF26B KITLG KLF4 KMO LACC1 LAG3 LAMP3 LGMN LIF LILRB2 LILRB5 LOC112267968 LPL LRP3 LRRC25 LY86 LYL1 LYNX1 LZTS1 MAML3 MAMLD1 MAP2K6 MAP3K8 MAPK11 MARCHF2 MCOLN2 MCOLN3 ME1 MET MFSD12 MGST2 MKI67 MLC1 MMP1 MMP19 MMP2 MNDA MROH7 MS4A6A MSANTD3-TMEFF1 MSC MT2A MTARC1 MX2 MXD1 MYL9 NAGK NAIP NAMPT NCF1 NCKAP5L NEK2 NEURL3 NFE2 NFKB2 NFKBIA NFKBIZ NHSL2 NID1 NLRP12 NOTCH3 NRG1 NRGN NT5E NTN1 NUPR1 OAS1 OPRL1 OSM P2RY1 P2RY6 PADI2 PALM2AKAP2 PARM1 PBX4 PDE4B PDGFC PDGFD PDK4 PFKFB3 PGAP1 PGM5 PIM2 PIPOX PIWIL4 PLA2G15 PLA2G7 PLAC9 PLAT PLD4 PLXDC1 PLXDC2 POLQ PPARG PPIF PPM1L PRAM1 PRDM1 PRKAG3 PTGFRN PTGS2 PTX3 PYCARD RAB27A RAB3IL1 RAD54L RAP1GAP2 RAPGEF3 RASA4 RASA4B RASAL1 RASSF4 RBKS RECQL4 RELB REPS2 RFX8 RGL1 RGS1 RGS18 RHOBTB1 RIMKLA RIMS3 RNASE1 RNASE6 RNF19B RNF213 RPL39L RRAD RTL5 RUMY1 RUMY2 RUMY3 RUMY4 RUNX2 SAMD4A SAPCD2 SBNO2 SCAMP5 SCARF1 SCN1B SCUBE2 SDS SEMA3C SERPINB2 SGK1 SGPP2 SHOX2 SIGLEC1 SIGLEC7 SIGLEC9 SKAP2 SLAMF1 SLAMF7 SLC25A10 SLC26A11 SLC27A2 SLC38A6 SLC39A14 SLCO4A1 SLCO4C1 SNAI3 SNX24 SNX30 SOCS1 SOCS3 SOCS6 SOD2 SORT1 SOWAHC SOWAHD SPMIP1 SPON2 SPRED1 SPRY2 SSTR2 ST3GAL6 STRIP2 STUM SULT1A1 SYK SYNPO SYNPO2 SYT15B TAF4B TBC1D8 TCHH TDRD6 TEKTIP1 TENT5C TESC TFEC TFPI2 TIAM2 TIFAB TLDC2 TM6SF1 TMEFF1 TMEM117 TMEM132A TMEM37 TMEM52B TMEM53 TMEM86A TMIGD3 TMT1A TNF TNFAIP2 TNFAIP3 TNFAIP6 TNFRSF18 TNFRSF21 TNFRSF9 TNFSF15 TNIP1 TOX2 TRAF1 TREM2 TRIM34 TRIM6-TRIM34 TRIM69 TRIQK TTYH2 TWIST1 UNC13A USP2 VCAN VIPR1 VSIG4 VSIR WLS WNT5A WNT5B ZBED3 ZC3H12A ZC3H12D ZNF467 ZSWIM4
Column: 13568_2025_1839_MOESM4_ESM.xlsx-Sheet1-sDEGs

Genes (10): CD82 GAPDH GCH1 HMOX1 IL1B NUPR1 PDK4 PTGS2 SOCS1 TNFAIP3
Column: 13568_2025_1839_MOESM9_ESM.docx-0-Gene

Paper: PMC11845653
